Paper: PMC5445616
Source: Rummagene, which extracts columns of genes from supplementary tables. Genes are given as human symbols even where the study used another organism, and not in the table's order.

Column: 41523_2016_3_MOESM1_ESM.docx-1-Validation_Endocrine-treated; 41523_2016_3_MOESM1_ESM.docx-1-Validation_Endocrine-treated_Adjuvant_Chemotherapy
Caption: patients who had complete therapy information, 2549 were treated with endocrine therapies alone, while **1**  Supplementary Data
Genes (95): ACTR3B, ANLN, ASPM, AURKA, BAG1, BCL2, BIRC5, BUB1B, CCN4, CCNB1, CCNB2, CCND1, CCNE1, CCNE2, CDC20, CDC6, CDCA7, CDH3, CDK1, CENPA, CENPF, CEP55, CMC2, CX3CR1, CXXC5, DHX58, DIAPH3, DTL, EBF4, ECT2, EGFR, EGLN1, ERBB3, ERBB4, ESM1, ESPL1, EXO1, FGF18, FOXC1, FRY, GMPS, GNAZ, GSK3B, GSTM3, KDM7A, KIF2C, KPNA2, KRT14, KRT8, LETMD1, LIN9, LPCAT1, MAD2L1, MAPT, MCM10, MCM2, MCM6, MDM2, MELK, MKI67, MMP11, MMP9, MS4A7, MYBL2, NAT1, NDC80, NEK2, NUF2, NUSAP1, ORC6, PGR, PHGDH, PITRM1, PLK1, PRC1, PTTG1, QSOX2, RACGAP1, RFC4, RRM2, RUNDC1, SCUBE2, SERF1A, SFRP1, SLC7A5, SPEF1, STK32B, STMN1, TGFB3, TP53, TRMT2A, TYMS, UBE2C, UBE2T, ZNF385B

Column: 41523_2016_3_MOESM1_ESM.docx-4-Module_1
Caption: patients who had complete therapy information, 2549 were treated with endocrine therapies alone, while **1**  Supplementary Data
Genes (28): ASPM, AURKA, BAG1, BCL2, BIRC5, BUB1B, CCNB1, CCNB2, CCND1, CCNE1, CCNE2, CDC20, CDC6, CDH3, CDK1, CENPA, CENPF, CEP55, ECT2, EGFR, ERBB3, ERBB4, FGF18, KPNA2, LIN9, MCM10, MCM2, MMP9

Column: 41523_2016_3_MOESM1_ESM.docx-4-Module_1_6
Caption: patients who had complete therapy information, 2549 were treated with endocrine therapies alone, while **1**  Supplementary Data
Genes (25): ESPL1, GSK3B, KIF2C, KRT8, MAD2L1, MAPT, MCM6, MDM2, MMP9, MYBL2, NDC80, NEK2, NUF2, ORC6, PLK1, PRC1, PTTG1, RACGAP1, RFC4, RRM2, STMN1, TP53, TYMS, UBE2C, UBE2T

Column: 41523_2016_3_MOESM1_ESM.docx-5-Gene_Target
Caption: patients who had complete therapy information, 2549 were treated with endocrine therapies alone, while **1**  Supplementary Data
Genes (15): BCL2, BIRC5, CCND1, CDK1, DTL, EGFR, ERBB3, ERBB4, FGF18, GSK3B, MDM2, MMP9, NAT1, PLK1, RRM2
